Paper: PMC9545189
Source: Rummagene, which extracts columns of genes from supplementary tables. Genes are given as human symbols even where the study used another organism, and not in the table's order.

Column: BCP-88-4285.nxml--Protein_name
Caption: variations in the protein expression of clinically relevant hepatic and renal transporters (see Table **1**)  Full names, protein names and gene names of clinically relevant renal and hepatic transportersABCB1ABCG2SLC47A1SLC47A2SLCO1B1SLCO1B3SLC22A6SLC22A8SLC22A2ABCC2ABCC4SLC10A1ABCB11SLC2A1SLC2A2SLC16A1SLC22A12
Genes (11): ABCB11 ABCC4 ABCG2 SLC10A1 SLC22A12 SLC22A8 SLC2A1 SLC2A2 SLC47A1 SLCO1B1 SLCO1B3
